Paper: PMC11524314
Source: Rummagene, which extracts columns of genes from supplementary tables. Genes are given as human symbols even where the study used another organism, and not in the table's order.

Column: FR-2022-0002.nxml-Table_3-Families; FR-2022-0002.nxml-Table_4-Essential_oils_number
Genes (19): KDM5D, F5, RPL26, F9, F11, C6orf47, BAG6, F3, RPL18, F8, F2, RPL24, RPL28, RPL29, F7, ATP5PF, F12, RPL27, RPL21

Column: FR-2022-0002.nxml-Table_5-Families
Genes (10): F5, C6orf47, F3, BAG6, F12, F2, F8, F11, ATP5PF, F7

Column: FR-2022-0002.nxml-Table_5-Families_1
Genes (8): F9, RPL24, RPL26, RPL28, RPL18, RPL21, RPL29, RPL27
